Paper: PMC12759024
Source: Rummagene, which extracts columns of genes from supplementary tables. Genes are given as human symbols even where the study used another organism, and not in the table's order.

Column: oyaf418.nxml-Table_1-Gene
Genes (10): ASXL1, ZMYM3, PLXNB1, MET, SETD2, POLD1, NOTCH1, NOTCH2, ATRX, SMARCD3
